Paper: PMC5040966
Gene lists read by software from the paper's tables and supplementary files (Rummagene). Names were converted to human gene symbols, whatever the organism studied; row order is not kept.

Column: microarrays-05-00019.nxml--Protein
Caption: proteins exhibited significantly differential abundance in the normal and tumor patient samples (Figure 1; **Table 2**)  Proteins that exhibited significant abundance variations between tumor and adjacent non-tumorous tissueProteins with most significant and strongest variation in expressionIGFBP7S100A9IL10MUC6Other proteins of higher abundance in tumorCNN2CCR5MPRIOCLNAQP1Other proteins of lower abundance in tumorYETS2CD14TNPO3BCAS1RAB1ADKK3CKS2HUCE1
Genes (15): AQP1, BCAS1, CCR5, CD14, CKS2, CNN2, DKK3, IGF2R, IGFBP7, IL10, MUC6, OCLN, RAB1A, S100A9, TNPO3
